Source: Rummagene, which extracts columns of genes from supplementary tables. Genes are given as human symbols even where the study used another organism, and not in the table's order.

Genes (9): C4A, C2, C6, SUPT20H, C7, C5, C3, C12orf57, C9
Column: msphere.00383-21-sd001.xlsx-Taul1-Persistent_clade

Paper: PMC8386393
